Source: Rummagene, which extracts columns of genes from supplementary tables. Genes are given as human symbols even where the study used another organism, and not in the table's order.

Genes (14): ATF4, CXCL10, DNAJB9, ERN1, GBP1, HSPA5, IFIT2, IL6, IRF7, MANF, PHGDH, PSAT1, PSPH, XBP1
Column: JEM_20221085_TableS3.docx-0-Genes
Caption: arbitrarily chosen as a factor to bring all values >0. Primers are given in **Table S3**  lists primers  Click here for additional data file

Paper: PMC9441715
